Paper: PMC10043115
Gene lists read by software from the paper's tables and supplementary files (Rummagene). Names were converted to human gene symbols, whatever the organism studied; row order is not kept.

Column: 12264_2022_Article_938.nxml--Markers
Caption: markers and discuss the pros and cons of these markers in their applications (Table **1**)  Cellular markers for glial cellsSOX10OLIG2PDGFRANG2CC1/QKI7MYRFENPP6, BMP4O4NKX2.2CNP, MBP, PLP, MAG, MOGCAIIGFAPS100BALDH1L1, ACSBG1SOX9, NFIAFABP7GLASTGSAQP4IBA1, CX3CR1P2RY12, TMEM119CD68CD206, LYVE1HEXB, Siglec-H
Genes (13): S100B, OLIG2, CA2, PDGFRA, FABP7, MYRF, GFAP, CSPG4, CD68, AQP4, SOX10, NKX2-2, SLC1A3
